Source: Rummagene, which extracts columns of genes from supplementary tables. Genes are given as human symbols even where the study used another organism, and not in the table's order.

Genes (59): ALB, ALOXE3, ANGPTL7, ATF3, AURKA, BID, CA9, CAPG, CAV1, CDKN1A, CDKN2A, CDO1, CHAC1, CXCL2, DDIT4, DRD5, DUSP1, ENPP2, FANCD2, FLT3, GPT2, HELLS, HIC1, HILPDA, HMOX1, IL33, IL6, JDP2, JUN, MIOX, MT1G, MUC1, MYB, NGB, PCK2, PLIN4, PRKAA2, PSAT1, PTGS2, RRM2, SCD, SLC2A12, SLC2A3, SLC2A6, SLC38A1, SLC3A2, STEAP3, STMN1, TFR2, TFRC, TNFAIP3, TP63, TRIB3, TSC22D3, VLDLR, ZEB1, ZFP36, ZFP69B, ZNF419
Column: 12885_2022_9805_MOESM2_ESM.xlsx-Sheet1-gene
Caption: Additional file 2

Genes (49): AKR1C1, AKR1C2, AKR1C3, ATF4, BID, CBS, CDKN1A, CDKN2A, CISD1, CISD2, DPP4, EGFR, ENPP2, FADS2, FANCD2, FH, FTH1, FTMT, GCLC, GPX4, HELLS, HMOX1, HSF1, HSPA5, HSPB1, LONP1, MAPK1, MAPK3, MT1G, MTOR, MUC1, NFE2L2, NFS1, NQO1, PML, RB1, SAT1, SCD, SLC3A2, SLC40A1, SLC7A11, SQSTM1, SRC, STAT3, TP53, TP63, TSC22D3, VDAC2, ZEB1
Column: 12885_2022_9805_MOESM1_ESM.xlsx-Sheet1-The_list_of_Ferroptosis-Related_gene_in_bladder_cancer
Caption: Additional file 1

Genes (46): ACSL3, AIFM2, ALB, ANGPTL7, ASNS, BMAL1, BNIP3, BRD4, CA9, CAV1, CD44, CDO1, CHAC1, CHMP5, CHMP6, DDIT4, DUSP1, GCH1, GPX2, HIF1A, ISCU, JUN, LAMP2, MAPK8, MAPK9, MT3, MYB, NCF2, NF2, NOS2, OTUB1, OXSR1, PEBP1, PLIN2, PRDX6, PRKAA2, PROM2, PTGS2, SELENOS, SESN2, SOCS1, SRXN1, TMBIM4, TXNRD1, UBC, ZFP36
Column: 12885_2022_9805_MOESM1_ESM.xlsx-Sheet1-Unnamed_1
Caption: Additional file 1

Genes (48): ABCC1, ACVR1B, AGPAT3, ARRDC3, ATF3, ATP5MC3, ATP6V1G2, BAP1, CEBPG, CXCL2, DDIT3, DRD5, EIF2S1, EPAS1, FTL, GDF15, GPT2, HAMP, HERPUD1, HILPDA, HSD17B11, IFNG, IL33, IL6, JDP2, KLHL24, LURAP1L, MAFG, PCK2, PRKAA1, PSAT1, RELA, RGS4, RPL8, SETD1B, SLC1A4, SLC7A5, STEAP3, TF, TFRC, TGFBR1, TRIB3, TUBE1, TXNIP, VEGFA, VLDLR, ZFP69B, ZNF419
Column: 12885_2022_9805_MOESM1_ESM.xlsx-Sheet1-Unnamed_2
Caption: Additional file 1

Genes (47): ACSF2, ALOX12, ALOX15, ALOX5, ANO6, ATM, AURKA, CAPG, CS, CYBB, DRD4, EGLN2, EIF2AK4, ELAVL1, EMC2, GABPB1, HBA1, HIC1, HMGB1, HNF4A, IREB2, LPIN1, MAP3K5, MAPK14, MIOX, NGB, NNMT, NOX1, NOX3, NOX4, PLIN4, PRDX1, RIPK1, RRM2, SLC2A1, SLC2A12, SLC2A14, SLC2A3, SLC2A6, SLC2A8, SP1, STMN1, TFAP2C, TLR4, TNFAIP3, YWHAE, YY1AP1
Column: 12885_2022_9805_MOESM1_ESM.xlsx-Sheet1-Unnamed_3
Caption: Additional file 1

Genes (48): ACO1, ACSL4, ALOX12B, ALOX15B, ALOXE3, ATG13, ATG16L1, ATG3, ATG4D, ATG5, ATG7, BACH1, BECN1, CARS1, DNAJB6, DUOX1, DUOX2, FBXW7, FLT3, G6PD, GABARAPL1, GABARAPL2, GLS2, GOT1, HRAS, IDH1, KEAP1, KRAS, LPCAT3, MAP1LC3A, MTDH, NCOA4, NOX5, NRAS, PANX1, PGD, PHKG2, PIK3CA, SCP2, SIRT1, SLC1A5, SLC38A1, SNX4, TFR2, ULK1, ULK2, WIPI1, WIPI2
Column: 12885_2022_9805_MOESM1_ESM.xlsx-Sheet1-Unnamed_4
Caption: Additional file 1

Paper: PMC9245204
